Paper: PMC11570632
Source: Rummagene, which extracts columns of genes from supplementary tables. Genes are given as human symbols even where the study used another organism, and not in the table's order.

Column: 41419_2024_7229_MOESM1_ESM.pdf-14-Unnamed_1
Genes (5): CHMP2A, SUPT4H1, PML, VBP1, SNF8

Column: 41419_2024_7229_MOESM1_ESM.pdf-26-Gene_name_NCBI_Official_Symbol
Genes (15): NFKBIA, FOS, BIRC3, CXCL8, BIRC5, NFKBIZ, BCL2, BDNF, FASLG, CFLAR, DAPK1, DAPK3, SERPINE1, BOK, HSPA4

Column: 41419_2024_7229_MOESM1_ESM.pdf-27-PYHIN1
Genes (9): CASP3, IFI16, MUL1, CXCL10, CLCN3, RGS2, TNFAIP2, BCL2, DRAM1

Column: 41419_2024_7229_MOESM1_ESM.pdf-28-Gene
Genes (34): NOX5, SNF8, PDCD1, DNMT3L, PCDHB13, RORC, MED13, GNG10, IDO1, TBXAS1, SPA17, DDIT3, FLT3LG, SMC1B, CCND2, MND1, MED7, GNG4, PDCD6IP, H2BC17, ACTB, ZNG1F, DRC8, IFIT3, CDK6, H2BC4, DYNC2LI1, ODAD2, MYCBP2, BTK, CHMP2A, LGALS9, EFNA3, FAT4
